Paper: PMC9675280
Gene lists read by software from the paper's tables and supplementary files (Rummagene). Names were converted to human gene symbols, whatever the organism studied; row order is not kept.

Column: 12950_2022_317_MOESM2_ESM.xlsx-BB-Cl_vs_control-Unnamed_1
Caption: groups across all biological conditions. A total of 254 proteins were altered in BB-Cl-amidine–treated THP-**1**  Additional file 2: Supplemental Table 1 A. Differentially expressed proteins in THP-1 macrophages treated with BB-Cl-amidine as compared to control group (q < 0.05, n = 5). Supplemental Table 1 B. Differentially expressed proteins in THP-1 macrophages treated with LPS as compared to control group (q < 0.05, n = 5). Supplemental Table 1 C. Differentially expressed proteins in THP-1 macrophages treated with IL-4 as compared to control group (q < 0.05, n = 5). Supplemental Table 1 D. Differentially expressed proteins in THP-1 macrophages treated with LPS and BB-Cl-amidine as compared to LPS group (q < 0.05, n = 5). Supplemental Table 1 E. Differentially expressed proteins in THP-1 macrophages treated with IL-4 and BB-Cl-amidine as compared to IL-4 group (q < 0.05, n = 5)
Genes (246): RBMS1 TBCA STIM1 NOC2L BECN1 TXLNA G6PD WDR11 PRPF31 WAS PWP1 AUP1 CHMP5 TIAL1 NSFL1C SNX27 CDC40 POTEF MDN1 UCHL5 SAP30BP SETD3 ZFYVE16 EXOSC8 RAB6A STT3A RNASEL CD84 GFUS SATB1 TPT1 DDT ACOT13 MARK2 GBA1 CBX3 EDF1 RDH11 RPL7L1 GUSB RB1 CHMP4B SLC25A1 UBE2K TBC1D23 DCTD SMCHD1 APRT VPS33B RIC8A PIK3R4 SENP7 DDX5 CUL4B KDM1A PUS7 NUP153 ERLEC1 RAD23A EML2 ME1 WDR12 ABCC1 ARHGAP30 FKBP8 TMED5 VPS39 STRN3 LAMC1 RPL21 CD33 NUP93 VPS28 CNOT3 FGD2 TDRD7 NAGA OTULIN PIK3R1 PPP6C ACY1 PTGES2 DHODH ATP6AP2 RBM14 COG1 ATP13A3 PARP12 GBF1 ARHGAP17 ITGA4 STAT5A ACTR1A RAB29 PPIL3 TRAPPC2L PCNA NDUFB10 PPP2CB CPSF4 FUNDC2 GATM ASS1 ISG15 FXR1 PEPD ADSS2 PRKAR1A CASP1 PRRC2A F11R GYG1 PARP4 TIMP3 DHX30 PSAT1 TRAPPC10 RAB35 UBE2O PATL1 CSNK1A1 GSTM3 PPP3CA HSPA4L PSMA1 EPB41 RPS4Y1 RPS13 SOD2 DIMT1 MYBBP1A EMB OSBPL8 COG2 SLC35B2 FIP1L1 MRPL37 RLF CCDC47 RPLP1 DSTN GSS DIS3 SAMSN1 FKBP3 RAB31 PYCR2 EPN1 MRPL1 FAF1 NDUFS5 RPA2 FAM107B ATG5 THBS1 PTPN7 JPT2 DCXR CTSC CCDC25 ABRACL PDE12 DNMT1 PLEKHF2 CPT1A FILIP1L FDPS LYPLAL1 MCM5 RRM1 UNC45A RPS20 CNOT9 GNAI2 ATP1B3 ALCAM SLC16A7 PRMT5 PSMD8 DIP2B ATG12 CPM ATP5PF HMGN1 EIF3E GNS PEX13 PIGK C5AR1 PPP4R3A RAB24 NSMAF SNRPC HABP2 SEPTIN6 CPSF6 KCNAB2 TIMM10 SNF8 UFD1 DNAJA3 LSM4 SEC23A AP2S1 NUTF2 MCM4 EXOSC10 OGT KPNA2 CTSG CRYZL1 CPQ CD209 MORF4L1 SSNA1 ANXA5 RRAGC GLO1 KIF2C NEDD8 S100A6 UBLCP1 ACADSB ARHGAP4 ITSN2 SNRNP70 MAT2A PTK2B CPSF1 LRRC8D SELENOF AGT RBM4B REPS1 ASMTL HMBS ARMC8 CD63 PTRH2 COPS3 PTTG1IP NDUFA6 PFKP SLC25A5 AP3M1 TIMMDC1

Column: 12950_2022_317_MOESM2_ESM.xlsx-LPS_vs_control-Unnamed_1
Genes (1144): COPE AKR1A1 CELF2 MAVS CHMP4B APOBR NFKB1 SEC24D HSP90B1 RAB5IF ITGAL CTSB LYZ BSG API5 MSH2 CHCHD3 TMED7 ARHGAP27 CORO1C ECM1 EIF2AK2 ACTB NDUFB3 NFKB2 RPLP0 CTSA UFM1 RPS21 EIF2B4 CD163 SAP30BP NUDT21 PHB2 USP47 STING1 RCN1 MCM4 CAB39 TTLL12 SCAMP1 SH3BGRL SATB1 XPOT SDF2 CRAT CD63 PRPF8 ACTR3 SQSTM1 GIT2 PIK3R4 MAT2B NUB1 PPCS STAT1 MRPS31 APAF1 PRKAG1 ILKAP TOM1 CRYBB1 CDC27 CD2AP ITGB1 TNFAIP8 FUNDC2 FDXR WDR11 EIF2S3 CCT5 HPCAL1 HINT1 CZIB AARS1 OSBPL8 RAB7B RAB31 MLEC COX4I1 PEPD MAPK14 NAGK ENOPH1 NAXE GNG5 SUCLG1 NDUFV1 MECP2 FCGR2A SCPEP1 TNIP1 PTPRJ ESYT2 SCCPDH HNRNPA0 RNPS1 COMT NDUFB10 ABCB7 NPEPPS ELAVL1 GGA1 RAB35 S100A4 IKBKB STXBP3 GRN PYCR2 PFDN5 RTF2 BABAM2 GTF2I HCLS1 ARRB2 CD109 UQCRC2 MAN2C1 ARF6 NEMF CAMK1 PRMT5 GLA TIMM10 CDK1 PLCG2 LTA4H DDX42 BACC1 USP11 WDR75 CKB PYGL XRN2 FAH PPP3CA TXNDC17 SRSF11 VPS33B ATP5PB WDR12 NCAPG PPIL4 TOR1AIP1 PDXK ADISSP SIPA1 CIRBP SNX1 ITGA5 GLUD2 DDB1 WDR43 CMPK1 SEC23B DCUN1D1 VDAC3 GBE1 EIF3I MAT2A SLC25A3 RPS20 ADAM9 PLEKHO2 RBPJ RAB9A CD180 RB1 DDOST RAP1GDS1 CSNK1A1 F13A1 PAK1 KIF4A INF2 HK2 CSRP1 RBM8A TBC1D15 GLO1 MILR1 CYB5R1 MIX23 USP14 NPLOC4 RPL18 DDT RCSD1 FKBP1A IPO9 LSM2 PTDSS1 GPI FKBP2 MAPKAPK2 ADA SIN3A RAB7A SUPT16H PTRH2 PSME1 RSU1 CD44 ARMC9 RPL22 CNN2 HARS1 ETFB RNF214 VTI1B SLC25A1 RTCA ATP6V1G1 STMN1 FKBP4 CPNE2 CCDC93 ACSL1 DDX6 CCDC134 SLC25A20 PSMB1 AKAP1 AP2S1 HBB RIDA TAOK3 FMNL1 NCAPH NUP93 PPP1R18 ADRM1 VPS13C EBNA1BP2 NKRF MARCKSL1 APOC2 H1-10 RAB13 LYN TXNDC9 SOD1 PPP4R2 MCM5 GLIPR1 SNRNP40 PLEKHF2 MICOS13 PML ATP6V0A1 TMEM192 RASA1 PRRC2A HABP2 RPL21 NFATC2 SLAIN2 TOP2A TXLNA PNN BTF3L4 ST14 DHX38 PPP3R1 LUZP1 SPTLC1 UBE2R2 UQCRFS1 NUTF2 TK1 ADAM17 PBK TBCE CAPZA2 VPS28 CYB5A WDR36 HMGB3 RPL35 ARHGEF6 PLA2G4C CBX5 PIGK MCM6 GMIP WDFY1 AMPD2 SNU13 AHSA1 FLOT2 FILIP1L ZNF622 OGT QARS1 DIP2B TCERG1 RHOG COMMD7 FGD3 CDK5 VRK1 STIM1 MNDA GOSR1 ADGRL2 PHB1 RIC8A MTHFD2 SPCS2 CDK6 LARS2 NLRX1 SDCBP STAT6 AP1B1 VASP RAB24 KPNA2 PPIL3 DNAJC11 ARFIP1 ACOX1 YBX1 ERLEC1 SLC2A1 PCNA RPRD2 TMEM165 PFDN2 SETD3 NAIP EPHX1 CPSF1 P4HB PUM1 PTPN1 ATP5MG ACTR1A CORO1B MCM7 EVL IKBKG PPP2R5D ATP6V1B2 ACP3 SLC25A10 AGT SLC38A10 DNM2 NONO GNS GTF2F1 TNPO1 GSTP1 CFL1 CIAPIN1 VAMP8 KPNA3 RPL19 TBC1D13 PSTPIP2 RPS25 DBT GRAMD4 UTP4 MRPS22 PFKP EIF2B5 STAT5A KRR1 ITGA4 CSTA PPP1CA XPO4 SLC35B2 PPIB COLEC12 POLD3 FLNB SPC24 RPL27A EIF1AX SFSWAP ILF2 SMC4 MARS1 ARHGAP45 ELOA EIF3M ABHD10 PPP1R7 OGFR AK3 MANF ITGB5 DOCK10 AP3D1 RPS3A PRPS1 SNTB1 AAMP SEPTIN6 RNF213 MMP9 UBE2C SLC3A2 EIF4H FABP5 NEDD8 NRGN BROX SRRM1 ELOVL5 LONP1 CMPK2 GSTM3 ADI1 TKFC ADAM10 DLGAP4 FTH1 GUK1 SEC13 ARPC4 BST1 GAR1 PCMT1 GUSB EIF5A PRCP MX1 MICOS10 RBM26 ELMO1 CHRAC1 NUDC TRAPPC8 RPL7L1 GRHPR IL16 PSME3 TDRD7 EIF2S1 SEC24C COPS3 GGA3 FASN CCT4 RPL35A TMEM126A AGL STRN3 GTPBP1 PLEK TIAL1 HBS1L SEPTIN2 GIMAP8 FUCA2 ACO1 USP7 WBP11 RPL13 DHFR SKIC3 DYNC1LI2 PPP1R10 AK1 PREP PRKAR1A RRAS TPI1 P3H1 ATP6AP2 PHPT1 AP3M1 PPT1 ICAM1 APLP2 HNRNPK BASP1 CD99L2 GCLM FAM50A LPCAT2 ZC3H18 CNP GTSF1 OCIAD1 TOMM70 MRPL50 DAP3 GLUL CPSF6 GBA1 MEFV DHX29 C2 KYAT3 KDM1A HYOU1 PIP4K2A ME2 RPL4 MDN1 COL6A1 WNK1 DHX30 HK1 GALM RARS2 SF3B2 RDH11 EXOSC8 DOCK2 PPIP5K2 PDLIM5 PTK2B CNOT9 IGFBP7 RASSF5 RPA2 NUDT5 LAIR1 SAE1 FUBP1 DDX5 RCC2 ATXN2 SERBP1 SPG21 APRT DNAJA3 DAZAP1 UCHL5 ISG15 VWA5A POLE3 OAS2 MAK16 RPS6KA1 U2SURP GABARAPL2 NME2 GOPC SAP18 NAPA SLC16A1 MARK3 POLD2 POGZ ASMTL DTYMK SMNDC1 TNS3 DLAT COPB2 ANXA1 RBBP4 RPS4X ATG3 AACS S100A6 PPA1 RABGAP1L ETFDH BST2 CNPY2 SOD2 IWS1 ARL3 UBE2O RAN PBXIP1 UBE2V2 DDX24 NAGA LYAR DDX60L PARP12 ITM2B NUCKS1 PPP6C NRAS PLCB3 DAB2 MORF4L1 NAMPT CORO1A SULT1A1 DPM1 CDC50A NDUFS5 PLCB2 PNPT1 SQOR TOMM40 RAD21 SAMD9 PRPF40A BPNT1 CD33 ASNS TBL1XR1 MCCC2 UBTF EDF1 TECR ADAP1 TOP2B EPN1 MRPL1 CTSG GBP1 MYO1F GGH PICALM GIGYF2 PPIE CAD PCYOX1 TMPO UBE3C POLR1D ATP5PF TAGLN2 OSTF1 NDUFAB1 GLTP DCK MRTO4 APIP IGBP1 PCNP CD40 UBLCP1 GLYR1 SNX3 BTRC RPS16 SPCS3 HEATR1 SEC23IP HMBS ACADSB TOR1AIP2 LRRC8D GSPT1 CNDP2 UBE2N WARS1 TOMM5 SEC62 LYPLAL1 JPT2 COL1A1 GATM PTPN6 PTPN7 CSF1R UCHL3 NANS ITGB7 PACSIN2 NIPSNAP2 NMI SH3BGRL3 ACAT2 ALG5 DFFA AASDHPPT CPT1A ACLY GSN MARCKS PLD3 OXR1 EEF2 ABCF1 MBOAT7 MRPS27 EIF4A2 TRAPPC3 TBCA EPB41 CHI3L1 TSNAX NIBAN2 PDE12 IL4I1 RPLP1 NADK GFUS WASF2 WAS HSD17B11 ARHGAP4 PCBP2 TXNRD1 SNRNP70 DIABLO TMX3 PRPF31 HEXB KYNU RFC4 AOC1 UBL5 RBMX GLB1 NRBP1 DENND3 STT3B RBM14 TFG SSH3 SNRPD2 CNBP G3BP1 ATG5 PWP1 DSTN C1QBP MYL6 MACF1 RPS27A COPS5 HEBP2 UBE2I NDUFS1 SKAP2 RDX MANBA FDPS RECQL SF1 PPP1CB OGA IRF2BP2 BCAP29 MTIF2 RRAGC PPP1R12A OTULIN MKI67 KDM4A MYO18A FEN1 RABGGTB ABRACL PPIH PIEZO1 TM9SF1 UAP1L1 UGP2 SRP9 FXR1 TIMM9 RPS14 DLD OSBPL11 ATP13A3 UTP14A FAR1 LARP7 PARK7 CCDC25 ACAP2 CWC15 MAPRE2 APOOL ERMP1 CACYBP ARF4 PARP9 VAV3 ECHDC1 GSTM1 TIMMDC1 SH3GL1 TPP2 CMC1 MYO9B HAGH CUL4A DYNC1I2 GNAQ COX6C ABCF2 UTP23 ANP32A PKM PSMD6 STK4 CTSZ TLE3 RPS6KA3 FH LAMP1 PFDN6 CPVL BECN1 ACOX3 TLN1 JPT1 TFAM CC2D1B CKAP4 ADAMDEC1 BZW2 ALDH1L2 TPM1 PLSCR1 IDH3A NUMA1 PEX13 ATXN7L3B EMB FKBP3 AIF1 PTTG1IP EML2 TXNRD2 GPNMB FIP1L1 LEMD2 ELP1 NAT1 HNRNPR ARHGAP17 RTN4 UBQLN2 TWF2 TM9SF3 PSMG1 HMOX1 HSP90AA1 SCAF11 ANP32E EIF2B2 FKBP8 NDUFA9 DRG1 VCAN SET MCM2 HNRNPLL TFCP2 CDK5RAP3 THRAP3 DTX3L CMSS1 DIMT1 HSPH1 WDR91 RPA1 HSPA5 GYG1 GANAB RBBP7 PBDC1 PYCARD RUVBL1 MRPL39 MVP FAF2 ADK FBP1 PEX14 ACOT9 STAT2 NQO2 BRCA1 HNRNPA3 PPP1R2 ADGRE5 EIF4G3 ACTG1 SDF4 PURA NRP1 PPP4R3A EIF3E PREB UMPS LSM4 WBP2 RNASEL TMX2 ACSL4 CTSC STX3 SNX2 LUC7L2 PUF60 ALCAM RFTN1 ARPP19 RPL8 SPTBN1 GNG10 EHD1 RALB SRSF5 BLMH FHL1 ADSS2 HEXA RAB4A LPXN TMSB10 GCLC PPIA LSM14A PRAM1 RNASET2 DCTN1 SF3B5 RAB11FIP1 CYLD CDC40 RBM17 ERP44 EIF4E UBE2E1 BAZ1A POLR2J RAP1B SELENOF CAPRIN1 RGS10 GNAI2 TGM2 NACA CLINT1 PCYT1A ARMC8 TIMM13 GRK2 HVCN1 HM13 DECR1 PLXNB2 PARP1 LIMA1 REPS1 THBS1 RBM34 CLIP2 STAM2 IK PARP4 MEF2C RAB29 ARL2 PSMC3 LACTB2 SENP7 EGLN1 CD74 SYPL1 DIAPH1 COPS6 ARHGAP18 FAF1 MAPK9 CRKL IFI35 THOC3 DNMT1 CRYBG1 UFD1 DCTN3 PIK3R1 GMPS ARF5 CKAP5 TACO1 CUL4B PLPBP MYBBP1A SARNP DDX3X AHCYL1 MCM3 BLVRA RPL23 CES1 CMAS DBNL G3BP2 LRRC57 SPN ACOT13 CPSF4 KRAS PSMA1 RIGI RHEB SRSF3 POLR2B RRP1 EIF2B1 PDS5A PARN RPS23 TST FUCA1 PDP1 CHCHD2 PTGS1 RBM4B LUC7L3 PAPSS1 TRAF3IP3 DCTD SORD CPNE1 RPL32 TMSB4X GSS FCER1G IGF2BP2 HMGB2 SUB1 NOP10 PTPRC IPO7 SNF8 PCM1 CD84 TXN DNAJB1 TYMP TXNDC12 PRPF6 UBXN7 UBE4A YLPM1 CSDE1 GMPR2 BPNT2 AIP HNRNPA2B1 PPP2R5A PRKCD TPCN1 NDUFA10 KIF2C CBR1 TBC1D2 NMNAT1 UBE2K HNRNPF GMPPB TYK2 COA7 TBC1D23 AUP1 NPC2 GMPPA HCFC1 RRM1 HMGB1 METTL3 IFI16 SPATS2L SGTB AP3S1 HMGCL ESD TRAPPC2L KHSRP GOT1 RPL3 PTBP3 GPX1 RPL37A GDI1 SERPINF1 SNW1 PGGT1B MICAL1 CYBB S100A8 EIF3K NME1 CAMK2D ASS1 EWSR1 APEX1 NUP88 LRRC47 ZYX CDC42 CARS1 DNAJC8 CD14 RAB6A STAG2 CLCC1 SNRPC IVD LRRC40 SLC16A3 SKP1 MPI EXOC4 ASL CRABP1 OAS1 RNH1 RPS11 RPN1 MTMR14 CD47 NIBAN1 APEH NCF2 MMP14 TXNIP NDUFA3 EIF4G1 RHOT1 GPATCH11 SSNA1 TMEM214 CBX3 NDUFB9 RPL12 CHMP6 ATP6V1H NOL11 PIN1 UGDH HDLBP PHIP CIAO1 ME1 TSC22D1 TXNL1 LGALS1 AMPD3 RBMS1

Column: 12950_2022_317_MOESM2_ESM.xlsx-IL-4_vs_control-Unnamed_1
Genes (429): ACSL4 ACADS TXNDC9 PDLIM5 CD9 TOP2A RPL21 MYH9 CMPK2 CHMP4B ME1 EEF2 EIF2S1 ACSL1 CTSC FCER1G CBX1 RPL31 CD40 IMPDH1 TYMP BLVRA MAN2C1 TGM2 ANXA2 RAP2B EIF4H MEF2C CKB CSK ZMPSTE24 RPL30 RPS27A FUBP3 LDAH MCCC1 AP2A2 ACTC1 PCCA PCYT2 STX3 SDCBP PTPN1 NCEH1 PPP1R18 CHMP3 IFNGR1 VCP VRK2 CSRP1 BPNT2 SDHB SLC3A2 MAP2K1 HNRNPD MYDGF SNX2 RPS16 ITGA5 HMOX2 REEP5 SRSF11 DGLUCY CEP170 CD44 FGL2 GNAI1 PUS7 ATP6AP1 CLTA FERMT3 EIF3D OCIAD1 ACTG1 ADISSP ATP1B1 ERP44 SH3BGRL3 LYPLAL1 EPB41 CHI3L1 EPS15L1 HMGA1 CISD2 PSAP CPSF4 PRKCA PRRC1 RPL27A CRYBG1 NPM1 TIMM44 AP1B1 INF2 F13A1 RPL32 RPS27 UBE2L3 DYNC1LI2 NDUFAF4 SPCS3 SDF4 ATG12 STX12 NCF2 DCTN1 DHFR RPL4 RPS4Y1 FGB BMP2K HSD17B4 SLTM PCM1 NUSAP1 PTK2B FDXR NAIP ITSN2 NDUFAF2 BZW2 VASP CHTOP KARS1 NDUFA3 RPL27 RPL35 LCP1 UBAP2 KPNA3 NCAPH APRT ICAM1 FAM107B LASP1 HLA-DRA PCNA BSG RPL18 RASSF5 MX1 HMGB3 H1-2 PSMD7 YARS1 POLDIP3 MYL6 CAB39 DHX29 TDRD7 BASP1 ITGAM ASMTL HNMT COPG1 UBXN7 SPATS2L ACAT2 ATG3 KIF2C C5AR1 FABP5 GET4 RPL10A TBC1D23 ANPEP RAB27A ARRB2 RPRD1B TOM1 ITGB5 SERPINF1 ILK EXOC3 ATP2B4 SLC25A1 ASAH1 QARS1 EEF1G UFC1 ADGRL2 BCL2L13 STMN1 CARD9 EIF2B3 PEX13 IMPDH2 HABP2 REEP4 FKBP1A ANP32A PYCR2 MICOS10 ARPC4 TPMT HSPA9 HIBADH P3H1 BECN1 A2M CCT4 SAFB2 MAT2B EMILIN2 ABCF2 SRSF2 SLC16A1 HS1BP3 ARHGEF6 NPEPPS ARHGAP25 TPM4 EIF2S3 CD180 SMAD2 C1QBP UBE2C LGALS3 FUCA1 RPL6 DNAJA2 GLUD2 UGP2 PLIN2 ITGB7 CTNNA1 LAIR1 DNAJA3 P4HA1 PURA NADK COPE ARHGAP18 SSBP1 CD163 SF3B2 H6PD ADAM9 ITGB2 CTSD ANP32B S100A10 HSP90AB1 SAMSN1 DDX3X EFHD2 CAPRIN1 KYNU RAB32 RBM4B VCAN SKIC3 PLEC SMARCA2 SMU1 MDN1 HMOX1 CPT1A RCN1 NQO2 LTA4H DDX39A ANXA1 MRPL39 CENPF CTSG LRPAP1 FAHD1 NGLY1 EPB41L2 EPS15 ADI1 SERPINB8 PECAM1 MCM5 APOB ALDOA EHBP1L1 TMX3 GSS PSMB10 RAB21 TOP1 ADAM10 PICALM AMPD3 CPSF1 LGALS1 NAPA SELENOH COL1A1 MCM4 RPS6 NVL STAT2 TPM1 GNAQ WDFY1 BTRC AKR1B1 PRDX5 RFTN1 EIF2B4 HSPH1 RPL12 COL1A2 PTMA COL6A1 RPL3 SGPL1 SNRNP40 EIF5A DRG1 TARDBP CAMK1 PDLIM7 FGG FNDC3A DNAJC9 DNAJC10 LYZ PSMC6 HOOK3 PAK1 NPTN TSC22D1 ELOVL5 LMNA HINT1 NIBAN2 ABCD1 RTCA MCM2 USP8 NMD3 NIPSNAP2 HNRNPH1 WDR48 ALDH2 SNW1 H1-10 RPL13 PDCL3 PTGS1 UTRN GGA1 FLII RBM34 CASP1 APOC2 TMSB4X GIMAP8 ACY1 BAG1 CYB5R1 PLCB3 GOLGA2 CAPZB ASPH NDUFS2 TM9SF1 EIF4G1 RPS9 COL9A2 MMP14 HSDL2 IGF2R MARCKS MTMR6 PLOD1 LIMS1 ELOA LIMA1 RPL23A ARHGAP4 MVP TKT NME2 VWA5A CD209 CALR EIF5 ACO2 ROCK1 BTK FCGR2A ANXA4 MORF4L1 PRKCD AP2M1 ATP6V1A GABARAPL2 CDC73 LUZP1 C2 CISD1 MNDA AGT ADRM1 PTPRC RFC4 CUL3 VIM GLIPR1 GPI RNH1 PPIB MPP1 EXOSC9 OSBPL11 RAB5C NDUFB11 RCSD1 EIF3K PDCD5 MRPS18B PCCB VPS35 TYK2 S100A6 SFPQ CPVL TBCA RPS23 HK2 ITGAX ETF1 TXNL1 APOE

Column: 12950_2022_317_MOESM2_ESM.xlsx-LPS_BB-Cl_vs_LPS-Unnamed_1
Genes (546): CPSF6 MMUT PPA2 SLC2A5 RPL22 PARP4 ADSL MAEA CASP8 MTCH2 RP2 SDSL COX4I1 PSMB10 TTLL12 CD55 CCAR2 NDUFA9 CAPN1 SPTLC1 PCCA ACTR1A SDHB GSTM3 C1QBP RBM4B CPM DCTN3 RRBP1 ADSS2 ADAM17 ABCC1 SETD3 SFSWAP CSF1R CARS2 STX12 VPS33B PRRC2A CSNK2B TGOLN2 PI4KA ACP3 HMOX1 EIF3M CDK11B RPL14 RPL12 HNRNPLL LYAR H6PD SEC13 RBM28 TACO1 EIF4H RAB10 RPL27A ACOT9 BLMH MTREX SUPT5H FLII ARHGAP27 OSTF1 FBP1 FUCA2 PDCL3 CD33 MAN2C1 PSMD9 CUL1 FIP1L1 FXN GAPDH GLB1 NRBP1 STRN3 SEL1L EIF4G1 MTMR6 RPS15A GMPPB DAP3 ACO2 GID8 CLIC6 PMPCA DDX24 TRAPPC8 PSTPIP2 RBM12 NAPA SBDS CCDC25 FKBP2 PPP1CB ATP5MG NUP50 MYO9B DDX5 CBR1 ANKRD44 TMX3 SMARCD2 EPS15L1 FKBP1A MEFV PPP1CA ABCD3 SNRNP70 GMIP CARD9 APOE GNAI2 VPS28 TOMM70 EIF2AK2 S100A4 USP11 RPS6 VAPA CIAO1 PSMB3 RBM12B LUC7L3 PATL1 MARK2 RAB29 SEC23IP UBXN7 CHTOP DHX8 REPS1 JPT2 FKBP3 OGFR PUS7 IFI35 UGDH MRPS5 IKBKG MCM5 DCTD SNRPD1 HOOK3 ATAD1 WNK1 STAU1 PRPS1 LGALS3 PLAA MYL6 SNRPC KGD4 DHODH VRK1 TIMM13 RPL35A C2 RRP8 GNPTG STT3A PHPT1 ATP5PF PRPF38A FUBP1 UBE2Q1 RPS24 ATP6AP2 RNF20 CD99L2 PSME3 RNMT RFC4 NDUFAF4 LDAH AMPD2 MCM3 WBP2 MICOS13 ARHGAP30 SSNA1 MAVS RBM14 CHMP7 ME1 FDPS RCC2 XPO1 PIK3R1 TMEM192 RPAP3 RPL3 UBE2V1 RAD21 CD74 COL1A2 ARPC4 PTTG1IP NDUFA3 RPS20 FAF1 PLEKHA2 JPT1 MSRA ITGAM REEP4 B2M PIK3R4 TRNT1 SCYL1 MRTO4 RELB HS1BP3 BAG1 RSU1 S100A6 SNU13 TCERG1 PRKAR1A GUSB SRGAP2 STXBP3 LPP STING1 NELFB SFPQ RPS9 NQO2 NAPG FH RPS6KA1 SIPA1 RARS2 SCPEP1 DDX46 IRGQ IKBKB RPL18 DR1 POLR2B RLF BIN2 PFKP G3BP1 SNX1 ERGIC3 PGAM1 CHMP1A PTBP1 ATG12 RPS4X CLCC1 RIPK1 MCM7 LUZP1 MTHFD1L FKBP8 PTGES2 MPI BRCA1 C5AR1 PML DNM2 BZW1 NAGK HIBCH RPS4Y1 P3H1 SF1 SEC23B QARS1 ACADVL NOC2L HSP90AA1 CPT2 RRAGC ANKHD1 SPTAN1 DSTN SORD SSH3 NOP10 PIEZO1 CYLD PFAS P2RX4 NUDT5 PTK2B NUDCD1 NAXE RPA3 HDAC1 NIPSNAP3A XRCC4 ATP6V0A1 MRPS35 ACSS2 BECN1 WBP11 SAP30BP PCMT1 SDHA SOD2 NCAPD2 GTF2B ERLEC1 PNPT1 SLTM SYMPK PPP6R3 TPT1 S100A11 ATP13A3 CDK5 RBM10 IVD CHMP5 TCIRG1 UBE2V2 TMX2 DNAJC5 GAR1 SCCPDH PUDP GBF1 PARP12 SKIC8 PIP4K2A HNRNPA2B1 TMED2 UQCC2 LRRC59 SLC25A20 CDC40 PREP MICOS10 TECR ELMO1 MAPKAPK3 SLC20A2 TMED9 FEN1 LYPLAL1 UQCRB ANKS1A RNASEH2B GOLPH3 COMMD7 AP3S1 UPF1 SAFB2 WAS OCIAD1 SASH3 PSMD8 SURF6 SAMSN1 MAT2A PCNP DCTN1 ZC3H14 APOB ITGA4 AGO2 CHERP FNDC3A CTSG U2SURP ABRAXAS2 ALG5 MRPL1 RBM8A TNPO1 CA2 EIF5 TATDN1 RPL23 BZW2 NEDD8 MAGED2 SERPINB6 MTHFR BRCC3 OGT ACADSB RPL35 KPNA3 NDUFB11 ARL8A ARFGAP1 PCYT1A RPL13 ITPR1 MRPS27 HINT1 CAPZB PFKL CAD EMG1 DAZAP1 GRHPR TOMM5 MAPK14 UBQLN2 MTRES1 PPIL3 SIRPA ENOPH1 PTDSS1 HNRNPA0 EHBP1L1 CTR9 CLTA OTULIN DIP2B ARAF EIF3D GORASP2 UBE2E1 EMC1 CCDC134 MOV10 MICAL1 RPA2 POP1 ZW10 RPS17 UNC45A NME2 UBE4A TIAL1 PPIB MARK3 WDR5 PTBP3 DDX6 SLC25A5 GRIPAP1 HEATR1 BST1 CDK1 GLUD1 ZNF512 BPNT2 NVL RBMS1 STAT5A ZC3HC1 TXLNA GGT1 VPS36 BST2 MMP14 TYK2 UBE2I GNAQ EMB MIX23 PDPR YTHDF3 VIRMA NMNAT1 RAB31 GRSF1 PRKCB PSMD7 ATP11A SYPL1 MRPS18B CALR XPOT TIMM10 RPL31 FCGRT PSAT1 RASSF2 GPX4 RBPJ RCN2 CTNNBL1 HNRNPA3 RBM17 ARHGEF7 TXNDC12 PPM1A ROCK1 COPS7A PBXIP1 AHCTF1 CYB5R1 DHX15 GPD1L ERMP1 CLIC4 GPHN ECHDC1 DHX38 PPP2R5A UTP23 NDUFA6 RPL7L1 UQCRC1 ARPC1A GIT2 VIM ANXA5 SCARB2 CIAPIN1 TOR1AIP2 PDXDC1 DEK DTYMK GLYR1 DDT RPL8 RPS23 WDR33 EIF2B1 SLC25A3 ASMTL LRRC57 NCAPH CSNK1A1 ARHGAP45 PRPF3 SLC25A4 ATP1B1 ZRANB2 RBX1 GEMIN5 PRPF31 SSR4 TGM2 PRKAG1 CD2AP GAPVD1 GFUS SSR3 S100A8 CEP170 PPP4R3A BTRC NDUFC2 TRAPPC9 THOC3

Column: 12950_2022_317_MOESM2_ESM.xlsx-IL-4_BB-Cl_vs_IL-4-Unnamed_1
Genes (23): RBM14 TRAPPC3 FBP1 SNW1 STING1 ATP13A3 SMU1 GLO1 ERLEC1 ARHGEF7 FAM107B LYZ EXOSC8 OTULIN TMSB4X POTEI ARRDC1 ITPR1 TXNIP CASP1 COL1A1 PDE12 HMBS

Column: 12950_2022_317_MOESM3_ESM.xlsx-siPAD2_vs_siCON-Unnamed_1
Caption: of mitochondria, as we did not detect differences in the OCR in M1 and M**2**  Additional file 3: Supplemental Table 2 A. Differentially expressed proteins in THP-1 macrophages with silenced PAD2 as compared to scrambled siRNA control group (q < 0.05, n = 6). Supplemental Table 2 B. Differentially expressed proteins in THP-1 macrophages with silenced PAD2 and treated with LPS as compared to scrambled siRNA control group treated with LPS (q < 0.05, n = 6)
Genes (205): C1orf35 GATAD2B ADNP OAS1 TXNIP TPX2 FLNB KLC1 MX2 MAP3K2 RASA1 TOR3A DENND10 IQGAP3 PPIL1 CMPK2 RAB31 NCF4 CMIP UBAC2 NFYC NMI GALNT1 IKBKB CFDP1 ABCD1 HK1 EMC1 CYP20A1 TMED7 RNF40 TBC1D9B IFITM3 PPAT ARHGEF1 MGAT2 STAT1 DESI1 INTS14 DTX3L MXRA7 SLAIN2 TK1 RRP7A PLCG1 SASH1 WDR70 MTMR14 ZC3H7A OAS2 MTX2 MX1 STAM ACCS STK38L PCK2 ECM1 ELOVL5 RASSF4 TMEM184C CD74 LAMTOR1 ABHD16A PLCB2 RNF214 ISG15 MOSPD2 PARP14 MCM4 HVCN1 ALDH9A1 COG1 NMNAT1 EML4 E2F4 MCM6 STAT2 SCYL2 GAS7 OAS3 FOXO3 CD2AP MRPS12 DHX30 GIT1 LPXN PARP9 ALG11 PTGES2 GOSR1 LYRM7 ECHDC1 POLR2B MAIP1 FTL CPQ TYMS ATXN2 SEC24D ZFR CPM TPM3 HBB MORF4L1 DDX24 ADSS2 USE1 ATG5 EMILIN2 MRPS25 MMP14 ETFDH RMDN3 TMED3 DHFR NUSAP1 MCM2 BRCC3 NFKB2 NEK6 RBM47 ABI1 BST2 MCM3 MPHOSPH8 ERBIN PPP2R1B BTD TSLIG2 CXorf38 ARMC6 GLCCI1 NAT1 GNL2 EDC3 TASOR OSBPL1A VPS26B FERMT2 EMC7 WARS2 KIF4B OSBP TYK2 NMD3 CELF1 ANKHD1 GOLM1 UBE2C NUDCD3 LPP UBE3C LPL TMEM165 PPM1F CLASP2 EP300 NFU1 MTX3 TSLIG3A TPD52 GPATCH8 KIF5B ST14 NACC1 CSNK2B ZNF622 ARL2 CC2D1B HIVEP3 MCM7 MPHOSPH6 TXNRD2 OAT SLC20A2 MTIF2 LSM1 ITGB7 NCF2 MCEMP1 PURB IFIT1 MCM5 CIRBP APOBEC3G NOLC1 SMPD4 DCK ERLIN1 EIF3J ADD1 PIP4K2C PLA2G15 UHRF1 NOC4L C12orf57 UBE2H RFC4 CCDC93 CDC50A UTP3 MIPEP ARL6IP5 TYMP SIKE1

Column: 12950_2022_317_MOESM3_ESM.xlsx-siPAD2_LPS_vs_siCON_LPS-Unnamed_1
Genes (302): PLEKHA2 THTPA MYO1G SPC24 RAPGEF1 TRIM13 CNOT12 EML4 COA6 PIK3CD IPO4 UBE2H POLE3 HVCN1 LYST CMC1 MCM6 MRPL54 MCM2 PGRMC1 STAT2 SIPA1 RAB3IL1 PDSS2 SLC38A1 TMPPE DHFR INA CASP4 CMPK2 HSD17B7 OARD1 PCNA CHAMP1 MTCH1 RAB22A PGGT1B PRP4K YY1 GTF2E1 RASSF5 HDHD5 STAT1 CTSZ PUS1 VPS35L TACC3 FTL SMARCA4 FANCI MX2 TFRC POLD1 ECM1 DESI1 DCTN5 MRPL50 CPM SPN PTBP3 TBC1D9B IQGAP3 DNTTIP2 ASAH1 CDK9 VPS45 MRPL19 PARP9 MAPK3 RAB21 MTMR14 FGG ME1 TRIM59 EIF3J MKRN2 UBXN6 LNPK RRM1 MRPL15 YEATS4 FNDC3B IKBKB GALNT1 LIG1 DCK ACYP1 F11R MMAB CNPY2 BCL10 USP10 SYAP1 NOL7 NDUFA6 GRN WDHD1 GNS KIFC1 SFXN3 CLYBL FLYWCH2 IFI30 ALDH3A2 OXR1 PPFIBP1 TPMT KLC1 RASA1 MGAT2 PIP4K2C CFDP1 HMBS EDEM3 MARCKS ATAD2 MAPK9 RASAL2 UHRF1 MTMR12 LRRC40 COG1 AASDHPPT KIF5B TRIP4 BABAM2 CD14 MCM3 HSPB1 LTV1 GPAT4 MAN2A1 THOC7 USP8 INTS14 TOMM20 LCP2 MRPL22 BHLHE22 NMI MMP9 CLASP2 MCM4 SSNA1 COMMD1 MCM7 RER1 LRRC31 PES1 CD46 MX1 KCTD5 PPP2R1B RTN2 TK1 DNTTIP1 EMC3 TMED4 SKIC2 RNMT LPP TPM3 CTDSPL2 FCGR2A WASHC3 AGPAT5 MTIF2 SNRNP27 PDP1 GOSR1 RRP7A ZEB2 RALA NEK6 CALU CUTA PPP1R10 IFITM3 CPQ RBM22 CYTH4 MCEMP1 SMAD2 IDH3G NCF2 APOBEC3C SASH1 NGLY1 TIMM10 GGA3 LPCAT2 VPS33A EMC1 NDC1 DHRS3 ZFR ERLIN1 TMED3 SATB2 FBXW11 AP1G1 CALCOCO2 SESN1 OAS2 RXRA SRFBP1 TPRKB TPX2 NKRF SCAF4 RIGI GLIPR1 UBE2C MSH3 EMILIN2 LSM14B CTSL RBM5 CMIP RBM12B RAB11FIP1 PRKAB2 NCF4 SLC16A7 NEK7 FDFT1 NACC1 CSTF2 NUP37 RNF13 SCYL2 TYMS MTM1 PAK1 EDC3 EXOC3 TRNT1 RBBP4 USE1 BMI1 SLC25A11 NT5DC1 GSTZ1 RAB27A SNAP29 FAM120B UBE2V1 TRIM33 LPL RASSF4 TOP2A DTX3L HSPBP1 GIT1 NDUFB3 KIF4B TPM1 ANO10 ABI1 AAMP PFKFB2 TMEM184C ISOC1 ZMYM3 APAF1 OAS1 PITPNA PRXL2A DDX24 ALDH9A1 LSM5 IDH1 ST14 PSMA1 POLI SSH3 TMED7 MYO1B RASA3 GHITM MRPL17 MCM5 MRPL10 MARK3 EPB41L3 CHURC1 IDE EEPD1 ISG15 RFTN1 EVI2B BST2 RNF14 NIPSNAP3A NUSAP1 CMC2 CCNK DENND10 NUDT9 DLGAP4 ISCU PELO
